Gene lists read by software from the paper's tables and supplementary files (Rummagene). Names were converted to human gene symbols, whatever the organism studied; row order is not kept.

Genes (9): SUPT20H C3 C2 C6 C7 C12orf57 C5 C9 C4A
Column: fphar-16-1585186.nxml-TABLE_2-Peak_no

Paper: PMC12162926
